Paper: PMC11377393
Gene lists read by software from the paper's tables and supplementary files (Rummagene). Names were converted to human gene symbols, whatever the organism studied; row order is not kept.

Column: 262_2024_Article_3783.nxml-Table_2-Factor
Genes (9): CD68, FOXP3, B3GAT1, PECAM1, PDPN, CD8A, CD274, CD4, CD163
